Paper: PMC6219253
Gene lists read by software from the paper's tables and supplementary files (Rummagene). Names were converted to human gene symbols, whatever the organism studied; row order is not kept.

Column: 40478_2018_614_MOESM2_ESM.xlsx-TableS2-Gene_symbol
Caption: was performed to highlight the principal sources of variation among pHGG tumors (Additional file **2**)  Table S2. PCA weights in gene expression analysis of pHGG. Table containing the weights of the 2 first principal components of each of the 120 genes used for the analysis of gene expression of the pHGG by PCA (Fig. 1). (XLSX 14 kb)
Genes (118): HBA2 MMP9 CA10 IL13RA2 MOBP NR0B1 MET LY6H HBG1 VGF PRAME RPS4Y1 NEUROD2 FZD7 C2orf80 MNX1 OLIG1 DIO3 HOXB2 CHI3L1 KCNE5 NEFM MAG MOXD1 NGFR DAZL TKTL1 MBP PNOC LHX2 CRYM HOXA4 DLK1 AZGP1 PRPH DLX5 PI16 CD86 HES5 NTSR2 OLIG2 NKX6-2 HLA-DQA1 CRLF1 POSTN NPTX1 TIMP4 CRYGD SOX10 PAX3 IGF2 SCG2 COL20A1 ALDH1A3 HBB ZFHX4 NNAT VIPR2 CALB1 BRINP3 HOXA7 DLX1 HOXA2 TENM2 FOXG1 DNAH2 KDM5D IRX2 RPS4Y2 NR2E1 HOXD3 SLN CDH19 SYNPR COL2A1 KLRC1 EBF3 CRABP1 HBD IRX1 SV2B NNMT NPY RARRES2 DAPL1 LUZP2 AQP1 PDGFRA LTF BCAS1 OTX1 TRH GAL DLX2 PMP2 SLC30A3 SFRP2 DAAM2 ACAN TAC3 SLC32A1 FGFR3 FERMT1 STMN2 WIF1 ELOVL2 CNDP1 CRH NXPH1 NPTX2 PDLIM4 NPNT PCP4 NEFL PPDPFL GAD1 MGST1 CPNE4

Column: 40478_2018_614_MOESM4_ESM.xlsx-WTvsG34R-Official_gene_symbol
Caption: genes were identified between H3-K27M and H3-wild-type tumors as well as between H3-K27M and H3-G3**4**  Table S3. Lists of differentially expressed genes in microarrays data from H3-K27M vs. H3-WT, H3-G34R vs. H3-K27M, H3-G34R vs. H3-WT comparisons (adj p-value< 0.01). (XLSX 174 kb)
Genes (15): ANXA1 CEP15 RAMP1 SLC35G2 AIPL1 PSMD12 OR2B6 SMIM20 RDH13 MYL12A ZNF438 KLRD1 GSX2 TRIP4 TAC3

Column: 40478_2018_614_MOESM4_ESM.xlsx-K27MvsG34R-Official_gene_symbol
Genes (889): SGCG ITM2C BHLHE22 ARFGEF2 BRINP3 BAIAP2 RAB3IL1 SMIM20 AHCYL2 EFS LYPD1 EXTL3 CDCA7L TOM1L2 CNN3 CYP26A1 RGS11 CA7 PRRX1 SLC26A7 PLPP4 ITGA2 KCNH7 NPNT VPREB3 ZMYND8 CALCRL BCL7B KALRN SMTNL2 GLP2R TENM2 C1QL3 PAH GNAL GLT8D1 DHRS3 SLC35G2 SH3D19 CRYGD UST GNA14 SLCO1C1 ONECUT2 PRRX2 TMEM216 NDEL1 HTR1A LHX2 MEF2A TASP1 EPHB1 RAB34 CYP26B1 FCHSD2 EHD3 SEMA3D CHST8 CHD1 GSS TPRG1 SCD5 FGF14 RHOJ UGDH ETS1 CIMIP1 SALL1 SULF2 NUP153 BCHE CPE ALDH7A1 NAGPA GNB4 TFAP2C SSX2IP FADS6 EYA2 PKLR MEGF11 IGSF21 JAG1 USP51 RAMP1 F3 RUNDC1 ANKRD34B LKAAEAR1 FZD8 H1-5 FBXW7 CA8 CHCHD7 NFYA EMX2 SEMA5A PDE10A ARSL UBALD1 PIN1 RANBP17 LPAR4 FZD1 ABLIM3 KLHDC8A LPIN1 ABCA13 CES1 SLC44A1 STEAP2 DLX2 CDKN2A GAS6 JPH1 MARCHF1 SLC26A4 ARL4D RNF13 NTRK2 DAAM1 RAP2A CDH20 SLC8A3 PCDH17 MARCHF3 GSX2 NABP1 FANCE ABHD14A KIRREL3 CA10 CADPS IRX2 CCKBR CADM2 SLC38A1 CNR1 C1orf87 APBB2 KCNQ2 PPP2R2B GRIA4 TIMP3 LHFPL4 MIMS2 CREG2 PCOLCE2 SLITRK5 RASGRP1 BAHCC1 PLS3 DOCK10 VILL LHX4 GNAI1 UNC13B ATXN7L1 BICD1 MEF2D SYNPR LGI4 ANGPTL2 SFMBT2 FAM133A GDPD5 CACNA1D ASTN1 KLRD1 KCNS1 USP43 DIRAS2 AKAP6 RDH13 NTRK3 GRAMD2A SLC17A7 NR0B1 CASP6 C1orf115 HFM1 TAFA5 SPATA6L CCNB3 VGLL4 LTBP1 ARSI GPD1L HOXD11 SDK1 ENPP1 SSH1 TIMM29 DSCAML1 SYNJ1 SNX11 VPS37B ACADL LITAF SLIT2 CYP4V2 GRIK1 FCRL3 AHNAK PCK1 KLRC1 THBS4 ZBED5 NPR3 GDA ROBO2 H4C11 ID2 ADAMTS6 SLC25A37 B3GAT1 ACKR3 CPA6 ICAM5 KCNIP3 LGI2 C1orf226 ARAP2 ZFPM2 MMP12 ITFG1 RFFL CCT8L2 DEDD2 PRDM12 LTB4R GAMT PDLIM4 LIMK1 PHACTR3 RIPOR2 NAPB ZNF831 ST8SIA1 NCAM2 HKDC1 ST6GALNAC3 GATM ABI3BP OLIG3 SGTB FRMPD4 ARRDC4 PCSK2 NKX2-2 ISM2 WDR91 ZNF469 IL17RD CLIC1 CACNA2D2 COL6A1 ADGRL3 TEF RREB1 ACVR2B PRMT8 ZNF786 GAD2 SCG3 NXPH1 ENC1 RFLNA PJA2 RUNX1T1 PCSK6 TBX4 GCNT1 IGLON5 GRID1 SAPCD2 TBC1D22B MAPK1 MYORG CMBL TFAP2B B3GNT7 SERAC1 RADX GRIK2 RILPL1 SLC13A5 NTNG2 PCDH10 ZFHX4 B3GNT2 PHAF1 GPR26 HEG1 CORO2B KIF19 NUAK1 NPTXR TRIQK JPH3 DNM3 TEX15 AGT ATP6V1B1 MBOAT1 GLRA2 LHFPL3 ARSF ARHGAP22 NCAM1 COLGALT2 AADAT EPHA8 CRH SLC22A3 TBX21 COX20 TLE4 ABHD8 RAB33A DOCK3 BMP2 TRPC4 EGF DLX5 FZD7 SUB1 MAML3 NKAIN4 GFPT2 LGR5 NR3C2 DGKZ VIPR2 CDH2 FBLN2 NALF1 BAG2 SLC25A21 ZNF771 HOMER3 TMEM200A RAPGEFL1 TCEA3 SLC47A1 GIT1 LYPD6B TAC3 BCDIN3D IL17RA ZKSCAN7 DNER TATDN2 CFAP95 RNF135 PCBP4 IPCEF1 RBP1 SLIT1 TRIP4 C1QL1 JAGN1 PCSK5 FCER1A GJB5 DOK1 SETMAR CDK5R1 SCG2 CAPN6 NMNAT3 FOXG1 SIGLEC12 RIN3 ZNF436 SMOC2 INAVA SLC44A5 NCDN REEP1 ZNF438 COL4A6 DCAF4L2 FUT4 DLX1 RIN2 DLG2 LRRC70 RORA ECPAS EYA4 LSMEM1 WWTR1 EYA1 MED13L MINK1 TNFSF14 SLC1A1 PAPLN GSG1 OR2B6 FAM162B JHY EFNB2 DAOA CTTNBP2 OLFM4 SATB2 MAP9 PABPC5 SUSD5 SCGN AIM2 CDKN1C MYOM1 PHOX2B NCEH1 ASPHD1 GALNT14 DNAH3 ARX APC2 MID2 GPRC5C KANK1 COL9A2 NRN1 RADIL TBX2 OTUD5 TIMM22 CPT1A INSM1 AP1S2 CHSY3 ITM2A HS3ST2 CNOT10 SGCD TTC39C TRIP6 SLAIN2 PROX1 HAND2 CAMK1G BAMBI PLCH1 SMCO4 WNT5A EPHA4 FGD4 PDE4A PPL SUSD4 GPR6 AFF2 MEGF6 CARMIL1 FBXO2 CEMIP2 GJA3 TENT4B LAMB3 RNF182 ANXA2R FAM222A PSMD12 GDI1 VRK2 FOXD1 CYP2J2 TMEM131 PLSCR4 FZR1 GRIP2 AOX1 DENND5B RTKN PTHLH MYL12A RASSF2 ZDHHC2 SLC17A3 MAPK6 CUZD1 PLK2 OTULINL TRPC3 ETV3L EPCIP XAGE3 DNAH2 CTAGE1 ATP6V0A4 MACIR OSCAR CMKLR2 ODC1 MACROH2A2 ABCA4 GALNTL5 MRM3 ATF7IP2 GSG1L OLIG2 BCAN ABCC12 CCND1 RALGAPA2 CNTN1 PTPMT1 GPR18 HIBADH KRT17 FOXE1 TLK1 TSHZ3 DHRS11 KIF1B MMP16 CSMD3 PIWIL1 SLC10A4 ACTN2 PUS3 POU4F3 ORAI1 CRYM LRRC4C SMOC1 OPRD1 ADGRA1 USP44 KCNH8 MCF2 ZNF467 SLC12A6 ALDH1L2 STRN3 OTP SLCO4A1 DNAH11 CMTM6 NHS NECAB3 PRAMEF22 CACNA1H CEP15 SV2B SLC26A8 CFAP61 EPHA3 TSHZ1 CRHBP PSAPL1 TSPAN11 LRRC8E PTPRT ROR2 SOCS2 SMAD9 CBX2 JAKMIP3 NHLH1 ABCG1 CPNE4 TMT1B RNF144A LRRN2 MAST3 ETNK2 WNT7B IRX1 EPHA5 GALR1 MATN2 RGS8 DTX1 CHIC1 TMTC2 DISP1 IGSF9 LASP1 ANXA1 AMOTL2 SLC41A3 EPB41L3 SLC6A15 CTH ACAN S100A13 TBC1D25 DPYSL4 TMEM86B STOX1 AEBP1 HTR1D TIMP4 SNCAIP CR1L APPL1 DNAJC1 NPY5R ICA1 SLITRK3 RBPMS2 LMO4 PCDH7 ITPRIP SPDYA SH3GL3 LRAT NKD1 GAL3ST1 DOK5 HSPA5 CHODL B3GALNT1 ALCAM PLAG1 ADAMDEC1 PLEKHF1 LIMK2 DPP6 ELAPOR2 SSBP2 ANKRD9 FERMT1 SNAI1 UGT8 TMSB15A CACNG3 SYNE2 SLC2A4 GLIPR2 GPSM1 NET1 KLHL9 RASD2 DRG2 SOX8 MPZL1 CLEC2B ERICH3 HOXD13 AFAP1L2 TMSB15B TAC1 ARAP1 CAMK2A SALL4 TFPI TADA2A BMAL1 ABHD3 TTYH3 SYT9 PLAAT1 PTPRM SOX9 LMO1 ZBTB47 FEZF2 PRDM13 TTC12 SLC1A3 TRABD2A ZNF385A PKNOX2 STIM2 PDLIM5 BIN1 LOXL3 YIPF1 ASPRV1 TXNIP DBH HES1 AIPL1 GSE1 NFE2L3 TBR1 LONRF2 MOXD1 TBC1D8B SATB1 NEDD4L MNX1 CCBE1 KCNV1 MDFI ENPP4 PIPOX KCND2 TMEM255A LRFN4 CXXC4 DSCAM SGSM1 HS3ST1 CTNND1 WDR72 HPRT1 CCDC17 SPCS2 BCAS1 ID1 NPY1R NPY TBC1D26 OLIG1 PABPC4L OPCML RAI2 SHLD2 MNT HOXC13 TLCD3B CDH10 SST LUZP2 TCIM CNKSR2 NID2 ARHGAP26 GRIK4 BLK CCNO PITPNM2 LACTB TUB SYCP2 CTBP2 DAB2 TMEM121 FAM135B WDR47 HIVEP3 TCF7L2 OSR1 LPCAT1 TMEM45A KCNS3 LEMD1 EFNB1 XYLT1 BCAR3 TFAP2A CLEC4G SYT5 GRID2 NLN FGFBP1 CBLB ZSWIM5 HGD GARIN5A NGB CMTM5 CACNB1 NR2E1 CYLC1 NKAIN1 MUCL1 RASGRF2 AGRN C1orf53 KLRK1 TRAM1L1 CLEC10A IDS LAMP5 PCDH15 ELOVL2 PNOC FGF12 MEOX2 H4C12 MAP7D3 CFAP97 GRIK3 KIT MID1IP1 ST3GAL4 PBX3 DPYSL5 WNT16 MTHFSD RBM11 STEAP1 FAM89B GYPC HS6ST2 ATP1A4 LOXHD1 ZNF503 NUDT10 SHD STX1A CSPG4 KLHL34 DIPK1B RGS9 MYO15A SPSB1 ST6GAL1 SAMD11 CHRNA6 HOXB2 POMGNT2 NLK IFRD1 CHD7 STAMBPL1 MED23 ANTXR1 FAM209A SLC32A1 TMC7 DGKI RAB40B GPR63 TNFRSF10B CDH6 GPR155 ST6GALNAC5 TFPI2 HOXD10 RIPPLY2 EXTL1 ZNF385D CCDC8 FAM89A COMP SOX10 CPLX2 SFRP2 NETO2 GHR ADARB2 CITED2 FAAH2 ATCAY SP8 GPR17 SPEG GPD1 GDAP1L1 GLIS1 PLA2G5 JAK2 ID3 PPARG DNASE1L1 PRDM9 ASB13 HSD17B3 IL12RB2 C6orf141 RASAL1 UNC5D RBMS1 CARNMT1 GRPR CALCR ADA2 NCALD ADAMTS5 CHRNA9 PARD6G MYT1 CHST15 CLIP1 GABRA4 NEURL4 GABRR1 KCNT2 AKR1C3 ZNF483 KISS1 HFE NEUROD2 PSG8 TACSTD2 OTX1 PARP8 CACNG6 LONRF1 FOXL2
